Gene lists read by software from the paper's tables and supplementary files (Rummagene). Names were converted to human gene symbols, whatever the organism studied; row order is not kept.

Genes (5): ATF4, DDIT3, EIF2AK3, GAPDH, PPP1R15A
Column: pone.0102494.s008.docx-0-Gene_ID
Caption: untreated sample. All samples were run in quadruplicates. Details of primers are given in **Table S2**  Primers for qRT-PCR. (DOCX)  Click here for additional data file

Paper: PMC4094511
